Gene lists read by software from the paper's tables and supplementary files (Rummagene). Names were converted to human gene symbols, whatever the organism studied; row order is not kept.

Genes (65): AGO2, AKAP8, AKNA, ARID4A, BATF, BCL11A, CHD2, CUX1, DDIT3, DMTF1, E2F4, E2F7, E4F1, EBF1, EP400, ESRRB, FOS, FOSB, GABPB1, GATA1, GFI1B, GLIS1, HMGA2, IRF1, IRF4, IRF9, KHSRP, MEF2B, MNT, MYNN, NCOA4, NFKB2, NFXL1, NR2E3, PAX5, POLR2G, PRMT5, RARG, RB1, RBM17, RLF, SPI1, SRSF3, TBX21, TCF3, TOE1, ZBTB12, ZBTB5, ZFP3, ZFP62, ZNF142, ZNF143, ZNF263, ZNF266, ZNF331, ZNF41, ZNF569, ZNF585B, ZNF680, ZNF7, ZNF701, ZNF761, ZNF764, ZNF792, ZNF800
Column: 41587_2022_1284_MOESM4_ESM.xlsx-Regulatory-TF
Caption: gene network (Methods) showed more significant agreement with manually curated connections in the TRRUST v**2**  Regulatory interactions in the GLUE-derived TF-target gene network

Genes (1157): ABCA9, ABHD18, ABHD5, ABI3, ABL1, ACACA, ACER2, ACTA2, ACTB, ACTG1, ADAM17, ADAM19, ADAM28, ADAM9, ADAP2, ADGRB3, ADGRE5, ADGRG1, ADGRG5, ADK, AFF3, AFG1L, AFG2A, AGAP3, AGPAT4, AHCYL2, AHNAK, AIF1, AIG1, AIM2, AK8, AK9, ALDH1A1, ALDH1A2, ALDH3B1, ALMS1, ALOX5, ALPK1, AMN1, ANGPT2, ANGPTL1, ANKAR, ANKRD33B, ANKRD37, ANKRD55, ANLN, ANXA1, AP1S2, AP1S3, AP3B2, APAF1, APLF, APLP2, ARAP1, ARAP2, ARHGAP10, ARHGAP19, ARHGAP22, ARHGAP24, ARHGAP32, ARHGEF11, ARHGEF12, ARID3A, ARID5B, ARL13B, ARL15, ARL5B, ARMH3, ARSD, ARSK, ART3, ASF1B, ASPM, ATAD5, ATF3, ATF7IP2, ATG7, ATL1, ATP10D, ATP11A, ATP13A3, ATP1B1, ATP1B3, ATP6V0A1, ATP6V1A, ATP6V1B2, ATP8B4, ATXN1, AUNIP, AUTS2, B3GAT1, B4GALT5, B9D1, BABAM2, BAIAP3, BANK1, BARD1, BATF, BCAR3, BCAS3, BCAS4, BCL2A1, BCL6, BEND4, BHLHE40, BICD1, BID, BIRC3, BIRC5, BLK, BLM, BLNK, BMAL2, BMP2K, BMP4, BMPR2, BRCA2, BRIP1, BTD, BTK, BTLA, BTNL9, BUB1B, C12orf42, C12orf75, C1orf162, C1orf21, C3AR1, C5AR1, CAAP1, CADM1, CALML4, CAMK1D, CAMK2D, CAMKMT, CAPN14, CASP1, CBLB, CBLN3, CC2D2B, CCDC122, CCDC138, CCDC167, CCDC170, CCDC191, CCDC34, CCDC50, CCDC6, CCL3, CCL3L1, CCL4, CCL4L2, CCL5, CCNA2, CCNB2, CCND2, CCR1, CCR6, CCSER1, CD160, CD180, CD19, CD200, CD22, CD226, CD24, CD244, CD300A, CD300C, CD300LF, CD33, CD58, CD68, CD69, CD72, CD74, CD79A, CD79B, CD80, CD83, CD86, CDC42BPA, CDC42EP4, CDC45, CDC6, CDC7, CDCA5, CDCA7, CDT1, CEBPB, CELSR1, CENPM, CENPP, CENPU, CEP112, CEP152, CEP290, CEP78, CERS4, CFAP299, CFD, CFP, CHD9, CHEK1, CHIT1, CHKA, CHL1, CHPT1, CIITA, CLCN5, CLEC17A, CLIC4, CLIP1, CLIP2, CLMB, CLNK, CLSPN, CLVS1, CMC1, CMKLR1, CMSS1, CNBD2, CNR1, CNR2, COCH, COG7, COL19A1, COL4A4, COMMD10, COP1, COPG2, CORO1C, CORO2B, CORT, CPEB2, CPED1, CPLANE1, CPSF3, CR1L, CR2, CRIP1, CROCC2, CRTC1, CRY1, CSF1R, CSTA, CTNNAL1, CTNND1, CTPS2, CTSC, CTSH, CTSL, CTSS, CTSZ, CUEDC1, CUX1, CX3CR1, CXCL10, CXCL16, CXCR3, CXCR6, CYB5R4, CYBB, CYGB, CYP27A1, DAPP1, DCAF10, DDX19B, DENND1A, DENND5B, DEPDC4, DERA, DHRS7B, DHTKD1, DHX32, DIAPH2, DIAPH3, DIPK1A, DIPK2A, DISP1, DIXDC1, DLG2, DLG5, DMXL2, DNAAF9, DNMBP, DOCK5, DOCK6, DOK2, DOK3, DOP1B, DPYD, DRAM1, DRC8, DSCC1, DSE, DTHD1, DTL, DTWD1, DTX1, DUSP1, DUSP5, DUSP6, DUT, DYNC2I1, DYNLRB2, DZANK1, DZIP3, E2F2, E2F8, EAF2, EBF1, ECM1, ECT2, EEF1A1, EFCAB11, EFCAB6, EFHC1, EFHD2, EGLN3, EGR1, EIF2AK3, ELF2, ELOVL6, EMILIN2, EML5, EML6, ENAH, ENPP5, ENTPD1, EOMES, EPB41L2, EPB41L4A, EPHX4, EPM2A, EPS8, EPSTI1, ESR2, ETF1, ETS2, EXO1, EXT1, EZH2, FADS3, FAM110A, FAM111B, FAM177B, FAM216A, FAM219A, FAM222B, FAM78B, FAM81A, FANCD2, FANCI, FANCM, FARP2, FBXO10, FBXO28, FBXO32, FBXO34, FBXO36, FBXO5, FBXW7, FCER1G, FCER2, FCGR2A, FCHSD2, FCN1, FCRL3, FCRL5, FCRL6, FCRLA, FEN1, FFAR4, FGD6, FIG4, FILIP1L, FKTN, FLNA, FLNB, FMO5, FNDC3B, FOS, FOSB, FOSL1, FRAS1, FRMD4B, FTCDNL1, FTH1, FTL, FUT8, GAB1, GABARAP, GABARAPL1, GABPB1, GALM, GALNT1, GALNT10, GALNT14, GAPDH, GBE1, GBP1, GBP2, GBP4, GBP5, GCH1, GCNT2, GDF7, GDPD1, GEM, GEN1, GFOD1, GINS1, GINS2, GLA, GLCCI1, GLRA1, GLRA3, GLYATL1, GMEB1, GMNN, GNA12, GNA13, GNB5, GNG7, GOLIM4, GPATCH2, GPCPD1, GPHN, GPM6A, GPR137B, GPR153, GPR160, GPR68, GRAMD1B, GRAMD1C, GRIK4, GRK3, GRK5, GRN, GSN, GSTCD, GSTP1, GYPE, GZMA, GZMK, H1-3, H1-5, H2AC12, H2AC6, H2AX, H2AZ1, H2BC3, H3C2, H3C3, H3C7, H3C8, H4C3, H4C8, HACD1, HAVCR2, HBA1, HBA2, HBQ1, HECTD2, HES4, HGF, HIBADH, HIF1A, HJURP, HLA-DMA, HLA-DMB, HLA-DOB, HLA-DPA1, HLA-DPB1, HLA-DQB1, HLA-DRA, HLA-DRB1, HLA-DRB5, HLCS, HLF, HMGB2, HMMR, HNMT, HRH1, HRK, HS2ST1, HSCB, HSH2D, HSPA1B, HSPBAP1, HVCN1, HYCC1, ICAM4, ID1, ID2, IER3, IFFO2, IFI30, IFIH1, IFIT1, IFIT2, IFIT3, IFITM2, IFITM3, IFNG, IFNGR1, IFNLR1, IFT74, IGFBP6, IGSF6, IKBIP, IKZF2, IKZF3, IL12RB2, IL13RA1, IL15, IL1A, IL1B, IL26, IL2RA, IL2RB, IL32, IL4R, IL7, IMPA2, INPP5F, INTS2, IQCH, IRAG2, IRAK2, IRF1, IRF4, IRF8, ISG15, ISLR2, ITGA1, ITGA4, ITGAL, ITGAV, ITGAX, ITGB3BP, ITLN1, ITPR1, JADE3, JAK2, JAZF1, JCHAIN, JMJD1C, JPH4, JUN, KAT2B, KATNAL1, KCNC1, KCNQ5, KCTD12, KDM1B, KDM2B, KHDRBS2, KIAA0319, KIAA0586, KIAA0825, KIAA1671, KIF14, KIF1B, KIF20B, KIF21A, KIFC1, KLF10, KLF6, KLHL14, KLHL7, KLRD1, KLRK1, KMO, KNTC1, KSR1, KYNU, L3MBTL4, LACTB, LAG3, LAMC1, LAP3, LARGE1, LARP1B, LAT2, LCTL, LEKR1, LGR4, LHFPL2, LILRA1, LILRA2, LILRA5, LILRA6, LILRB1, LILRB2, LILRB4, LIMD1, LINC02798, LMNA, LMNB1, LMO2, LONRF3, LOXL4, LPCAT3, LPGAT1, LRRC25, LRRC7, LRRC8B, LRRC8D, LRRFIP1, LRRK1, LRSAM1, LST1, LTB, LY86, LYN, MACC1, MACROH2A2, MAK, MAML2, MAN1A1, MAP3K13, MAP3K8, MAP3K9, MARCHF3, MARK1, MATK, MB21D2, MBNL3, MBOAT7, MCM10, MCM2, MCM3, MCM4, MCM6, MCM7, MCM8, MCOLN2, MCTP2, MED12L, MEF2C, MEIG1, MFSD1, MGAT3, MGAT5, MICAL3, MICU1, MIDN, MIPEP, MIS18BP1, MMP11, MMS22L, MNAT1, MND1, MNDA, MOB3B, MOGAT1, MORN4, MOSMO, MPEG1, MRC2, MREG, MROH7, MS4A1, MS4A7, MTCL3, MTPN, MYBL2, MYO1B, MYO1D, MYO1E, MYO6, MYOF, NABP1, NAGK, NAMPT, NAP1L1, NBEA, NBEAL1, NCALD, NCAPG, NCAPG2, NCF2, NDC1, NDC80, NDFIP2, NECTIN2, NEDD4, NEDD4L, NEDD9, NEK6, NEO1, NET1, NFATC2, NFIL3, NFKBIA, NHERF4, NIBAN1, NIBAN3, NID1, NKAPL, NLRC4, NMNAT1, NMUR1, NOCT, NPAS2, NPC1, NPDC1, NPHP1, NR3C2, NR4A2, NT5DC1, NTNG1, NUDCD1, NUGGC, NVL, OAS1, OAS3, ODC1, OLFML1, OLR1, OPA3, OR2T10, ORAI2, ORC1, OSBPL10, OSBPL11, OSBPL3, P2RX5, P2RY14, P2RY6, P4HA1, PARM1, PARVB, PATL2, PAWR, PAX5, PBX3, PCBD2, PCDH9, PDE4D, PDE6D, PDE8A, PDGFD, PEAK1, PECAM1, PEG10, PER3, PERP, PEX7, PGAP4, PGD, PHACTR4, PHF21A, PHLDA2, PHLDB2, PICALM, PID1, PIERCE2, PIGL, PIGX, PIK3AP1, PIK3C2B, PIK3R3, PIK3R4, PIP5K1B, PITPNA, PIWIL2, PKMYT1, PLA2G2C, PLAGL1, PLCXD2, PLD1, PLD4, PLEKHG1, PLEKHG2, PLK4, PLPP5, PLPPR4, PMAIP1, POFUT1, POLA1, POLE2, POLQ, POLR3B, POU2AF1, POU2AF3, POU3F1, PPARG, PPCDC, PPM1F, PPM1H, PPME1, PPP1R16B, PPP1R9A, PRAG1, PRAM1, PRIM2, PRKCB, PRKCE, PRKN, PRR11, PRR16, PRR5, PRR5L, PRSS23, PRTG, PSCA, PSEN1, PSMD5, PSME2, PTGIR, PTK2, PTPN12, PTPN13, PTPN18, PTPN22, PTPN6, PTPRE, PTPRG, PTPRJ, PXK, PYGL, PYHIN1, QSER1, QTMAN, RAB10, RAB12, RAB30, RAB31, RAB3D, RAD18, RAD51, RALGPS1, RALGPS2, RAPGEF2, RAPGEF5, RASSF6, RB1, RBKS, RBL1, RBM47, RCAN1, RCOR1, REEP3, RFC3, RGL1, RGS2, RGS7, RHBDD1, RHBDF2, RHEX, RHOB, RIC1, RIGI, RILPL2, RMI1, RNF122, RNF135, RNF144B, RNF19B, RNF24, RP2, RPL10, RPL13A, RPS12, RPS18, RPS27, RPS3A, RRAS2, RRM1, RRP12, RSU1, RTN1, RTTN, RUSC2, S100A11, S100A6, SAMD12, SAMD13, SAMD3, SAT1, SBF2, SCARB1, SCARB2, SCIMP, SCN2A, SCN3A, SCN4A, SCPEP1, SDK1, SEPTIN11, SERAC1, SERPINA1, SERPINE1, SESN3, SETBP1, SEZ6L, SFMBT2, SGCD, SGK1, SGPP1, SGPP2, SGSM1, SH2B2, SH2B3, SH2D3C, SH3BGRL, SH3BGRL3, SH3RF1, SH3RF2, SHCBP1, SHLD2, SIDT1, SIGLEC10, SIGLEC6, SIL1, SIMC1, SIPA1L3, SIRPD, SKA2, SKAP1, SKAP2, SLAMF1, SLAMF7, SLC10A7, SLC12A2, SLC15A2, SLC16A1, SLC16A3, SLC16A6, SLC17A5, SLC18A1, SLC19A2, SLC1A4, SLC20A1, SLC27A6, SLC2A3, SLC2A5, SLC30A4, SLC35D1, SLC35F2, SLC35G1, SLC38A2, SLC38A6, SLC44A1, SLC44A5, SLC4A8, SLC9A7, SLC9B2, SLC9C1, SLCO5A1, SLX4IP, SMAD3, SMC2, SMC4, SMCO4, SMIM14, SNAP25, SNX18, SNX25, SNX7, SNX8, SOAT1, SOX5, SP140, SPATA45, SPATC1, SPC24, SPECC1, SPI1, SPIB, SPN, SPRY1, SREBF2, SRGAP3, SSBP2, SSH1, SSX2IP, ST6GALNAC2, ST8SIA6, STAP1, STIL, STK33, STK38L, STMN1, STPG2, STRBP, STRIP2, STX18, STX7, SUFU, SUMF1, SUPT3H, SWAP70, SWT1, SYAP1, SYK, SYT17, TACC1, TAF4B, TASP1, TBC1D12, TBC1D16, TBC1D32, TBC1D8, TBC1D9, TBK1, TBX21, TCL1A, TCL1B, TDRD7, TENM4, TENT5B, TENT5C, TESC, TESK2, TET2, TEX14, TEX2, TFCP2, TGFB2, THRB, TICAM2, TIGIT, TIMP2, TIMP3, TIPIN, TK1, TKT, TLCD2, TLR10, TLR7, TLR8, TMED8, TMEM117, TMEM132E, TMEM154, TMEM156, TMEM164, TMEM38B, TMEM52B, TMSB4X, TMTC3, TMX4, TNFAIP2, TNFRSF10B, TNFRSF13B, TNFRSF13C, TNFSF10, TNFSF13, TNIP3, TNS3, TOP6BL, TP63, TPD52, TPM3, TPM4, TPST1, TPT1, TRAF3, TRAK1, TRIM25, TRIM62, TRIM71, TRIO, TRIP4, TRNP1, TSHZ2, TSPAN1, TSPAN15, TTC21A, TTLL1, TTYH3, TUBA1A, TUBA1B, TUBA1C, TUBB, TUBB4A, TUT7, TWSG1, TYMS, TYROBP, UBAP1, UBE2E1, UBE2O, UBE2S, UBTD2, UGT8, USP15, USP25, USP28, USP31, USP32, USP40, USP46, USP6NL, UST, UVRAG, VASP, VAV2, VAV3, VKORC1L1, VMP1, VNN2, VPREB3, VRK1, VSTM1, WARS1, WARS2, WASHC2C, WDFY3, WDFY4, WDHD1, WDR76, WDSUB1, WNT16, WSB1, WWOX, XCL2, XKR6, XRCC2, XRCC4, XYLB, YARS1, YES1, YPEL1, ZC2HC1A, ZC3H12D, ZCWPW1, ZDHHC2, ZDHHC21, ZEB1, ZFAND5, ZFP36, ZFP36L1, ZHX2, ZHX3, ZMIZ1, ZNF10, ZNF229, ZNF367, ZNF385A, ZNF425, ZNF487, ZNF516, ZNF608, ZNF683, ZNF786, ZNF821, ZNF827, ZNF829, ZNF860, ZNRF2, ZRANB3, ZSWIM6
Column: 41587_2022_1284_MOESM4_ESM.xlsx-Regulatory-Target_gene
Caption: gene network (Methods) showed more significant agreement with manually curated connections in the TRRUST v**2**  Regulatory interactions in the GLUE-derived TF-target gene network

Paper: PMC9546775
